Paper: PMC6290760
Source: Rummagene, which extracts columns of genes from supplementary tables. Genes are given as human symbols even where the study used another organism, and not in the table's order.

Column: main.nxml--Gene
Caption: of systematic bias in the results from the statistical routines employed (λ = 0.913). **Table 2**  Top single nucleotide polymorphisms (SNPs) and gene regions associated with persistence (>18 months) HPV 16 infection in men after controlling for age, smoking status, number of female sex partners, number of male anal sex partners, and four principal components of ancestry–LOC102724566LINC01289SHISA9SLC12A6DBX2DCCCSMD1PTPRM
Genes (6): CSMD1, DBX2, DCC, PTPRM, SHISA9, SLC12A6
